Paper: PMC8301317
Gene lists read by software from the paper's tables and supplementary files (Rummagene). Names were converted to human gene symbols, whatever the organism studied; row order is not kept.

Column: biomedicines-09-00805.nxml--Gene
Caption: of HDL-related genetic defects on CVD is much lower than lifestyle- and comorbidity-associated factors. **Table 2**  Genetic alterations in HDL metabolism-associated factorsAPOA-IABCA1LCATCETPSCARB1PON1APOM
Genes (6): ABCA1 APOM CETP LCAT PON1 SCARB1
